Source: Rummagene, which extracts columns of genes from supplementary tables. Genes are given as human symbols even where the study used another organism, and not in the table's order.

Genes (5): C6, C3, C4A, C2, C5
Column: baw090.nxml--Curator
Caption: **Table 3**  The number of completed abstracts for each datasetG1G2G3G4G5G6Total

Genes (5): BAG6, PRB3, GPANK1, C6orf47, CLIC1
Column: baw090.nxml--MET_Week1; baw090.nxml--Manual_Week1; baw090.nxml--MET_Week2; baw090.nxml--Manual_Week2; baw090.nxml--Group
Caption: **Table 3**  The number of completed abstracts for each datasetG1G2G3G4G5G6Total

Paper: PMC4885604
